Paper: PMC11173278
Source: Rummagene, which extracts columns of genes from supplementary tables. Genes are given as human symbols even where the study used another organism, and not in the table's order.

Column: ijms-25-06267.nxml-Table_3-Gene
Genes (6): FLNC CDH2 DES PLN TMEM43 TJP1
